Paper: PMC3928038
Gene lists read by software from the paper's tables and supplementary files (Rummagene). Names were converted to human gene symbols, whatever the organism studied; row order is not kept.

Column: pone.0081186.pdf-1-Unnamed_1
Genes (15): CREB1, CTCF, ESR1, ESR2, HLF, JUN, NFE2L2, NR1H2, NR2F1, NR4A2, PPARG, RARA, RORA, TFAP2A, VDR

Column: pone.0081186.s009.doc-0-Gene
Caption: BioChIP cells and 6,792 in equivalent samples treated with T3 (Fig. 1, S3 and **Table S5**)  Peaks. Peaks of TRβ binding are listed for each sample by start and end position. Genes proximal to peaks are listed by name, strand and distance from peak. Peaks over-represented in TR-enriched samples, relative to unenriched control DNA were assessed using the QuEST package, version 2.4.(DOC)  Click here for additional data file
Genes (5): ALDH3A1, NFE2, PDE2A, SOX9, SYNC
